Paper: PMC13711865
Source: Rummagene, which extracts columns of genes from supplementary tables. Genes are given as human symbols even where the study used another organism, and not in the table's order.

Column: v1.xml-Table_1-gene; v1.xml-Table_5-Gene; 41021_2026_365_MOESM1_ESM.pdf-23-Gen; 41021_2026_365_MOESM1_ESM.pdf-42-Gen
Genes (10): FTO, ST8SIA2, TP53, SOX5, CD163L1, CUBN, UBE2U, SIRT1, CDKN2A, NAV2
